Paper: PMC12593541
Gene lists read by software from the paper's tables and supplementary files (Rummagene). Names were converted to human gene symbols, whatever the organism studied; row order is not kept.

Column: ALZ-21-e70790-s022.xlsx-SupplementaryTableS8-Unnamed_1
Genes (852): A4GALT, ABAT, ABCB11, ABCB7, ABCC11, ABHD12, ABLIM3, ABRA, ACE2, ACHE, ACKR3, ACTL7A, ACVR1B, ACY1, ADAMTS20, ADARB2, ADCY9, ADIPOR1, ADM, ADRB1, AFAP1, AGBL4, AGO2, AGR2, AGRN, AHCTF1, AHSP, AIDA, AK1, AKAP14, AKAP17A, ALAD, ALAS2, ALDOB, ALPI, ALPK1, AMBN, ANK1, ANK2, ANKLE2, ANKS1A, ANKS4B, ANP32B, ANTXR1, AOC2, AP1S3, AP2A1, AP3B1, APOC3, AQP4, ARNT2, ARSF, ASCC2, ASIC1, ATG14, ATG7, ATP13A4, ATP1B2, ATP6V0C, ATP6V1G3, ATP8A2, AWAT2, AXIN2, BABAM1, BACE1, BAG1, BAG6, BAHD1, BATF2, BCL2L1, BCL2L15, BCL6, BMP2, BMP4, BMX, BNIP3L, BPGM, BPIFB1, BRAF, BRDT, BRINP2, BSG, BTBD18, C1QL2, C1RL, C5AR1, CA1, CA10, CABP7, CACNA1B, CACNA1G, CACNA1S, CACNA2D3, CACNG2, CACNG5, CAPN5, CARM1, CARTPT, CASC3, CASP4, CASP5, CCDC40, CCDC85A, CCL2, CCL8, CCNI, CCT6B, CD209, CD274, CD80, CDC27, CDC34, CDH20, CDH6, CDIPT, CDK19, CDKL1, CDKL3, CDKN2C, CDKN2D, CDON, CDSN, CEACAM5, CEACAM6, CENPI, CEP63, CEP76, CERS5, CETN2, CGN, CGNL1, CHGA, CHMP4C, CHPT1, CHRD, CHST4, CKMT1A, CLDN12, CLEC12B, CLEC4E, CLGN, CLRN1, CMPK2, CNGA2, CNPPD1, CNTN5, CNTN6, CNTNAP3, COBLL1, COL13A1, COL6A6, COPZ1, COX7B2, CPB1, CPEB4, CRB1, CRISP1, CRMP1, CRYBA1, CSDE1, CSF2, CTSB, CTSE, CXCL12, CXCR2, CYB561D1, CYLC2, CYP17A1, CYP1A1, CYP2B6, CYP2C8, CYP2E1, CYP4A22, CYP4F2, CYP4F3, DAZAP2, DCAF12, DCAF4L2, DCAF6, DCLRE1C, DCUN1D1, DDB1, DDC, DDX60, DECR1, DEFB1, DEFB128, DENND5A, DHX57, DIO2, DLX2, DMTN, DNAJA4, DNAJB2, DNASE2B, DNMT3B, DPM2, DPYD, DRD5, DSG4, DSPP, DST, DTD1, DTX3L, DUSP15, DYNC2H1, E2F1, E2F2, EDEM1, EDIL3, EFNA1, EFNB2, EIF1B, EIF2AK1, EIF2AK2, ELMO2, ELOF1, EMC3, ENC1, ENDOD1, ENTPD5, EPAS1, EPB41, EPB41L2, EPB42, EPOR, EPS8L3, ERCC6, ESX1, EVI2B, F9, FAM107A, FAM20B, FANCD2, FANCE, FASTKD5, FAT4, FAXDC2, FBXL12, FBXL14, FBXO6, FBXO7, FCAR, FCGR1A, FCGR2A, FCRL4, FDFT1, FECH, FEM1A, FERMT1, FERMT2, FEZF2, FFAR2, FGD4, FGF18, FGF23, FGF7, FHL2, FIS1, FKBP1B, FKBP8, FLCN, FLRT2, FMOD, FOXO3, FOXO4, FPR2, FPR3, FRMD4A, FTL, FURIN, FUZ, FZD10, G0S2, GABRA2, GABRR1, GAL, GALNT5, GAS2, GATA1, GBGT1, GBP2, GBP5, GBP6, GCNT3, GCNT4, GDAP1, GDE1, GFAP, GFOD2, GID4, GLRX5, GLUL, GMPR, GNA12, GNAQ, GNAS, GPLD1, GPR149, GPR32, GPX1, GRB10, GREM1, GRID2, GRIN2D, GRINA, GRM7, GSTA1, GSTM2, GUK1, GYPA, GYPC, HAGH, HBB, HBD, HBE1, HBG1, HBG2, HBM, HBQ1, HBZ, HDGF, HELZ2, HEPHL1, HERC5, HERC6, HEY1, HIF3A, HK1, HLA-DPA1, HMHB1, HOMER2, HORMAD2, HOXB5, HOXC10, HPS1, HPSE2, HS3ST2, HSD17B4, HSPA5, HTRA3, HUS1, HYKK, IBA57, ICAM4, IFI27, IFI44, IFI44L, IFI6, IFIH1, IFIT1, IFIT1B, IFIT2, IFIT3, IFITM1, IFNB1, IFNGR2, IFNK, IFNW1, IFRD2, IFT52, IGF2BP2, IL10RB, IL17REL, IL1B, IL1R1, IL20RA, IL31, INO80, ISCU, ISG15, ITLN1, ITSN1, IWS1, JAK1, JAZF1, KANK1, KANK2, KAT2B, KAZN, KCNA2, KCNA4, KCNC3, KCNJ10, KCNJ15, KCNK18, KCNK2, KCNQ3, KDM7A, KEL, KIT, KLC3, KLF1, KLF3, KLK10, KRT1, KRT15, KRT24, KRT6C, KRT71, KRT79, KRTAP4-4, KSR2, LAMB4, LAMP3, LAP3, LARP6, LDB3, LEP, LGALS3, LGMN, LIMK2, LIPC, LIPH, LPAR4, LPCAT1, LRRC17, LRRN1, LRTOMT, LYL1, MAEL, MAML3, MAN2A2, MANSC1, MAOA, MAP2K3, MAP9, MAPK14, MARK3, MAT1A, MBNL3, MCOLN1, MCPH1, MEGF6, MEGF9, MEIG1, MEPE, MESP1, METTL22, MFSD2B, MICAL2, MIMS2, MKNK1, MKRN1, MLLT11, MME, MMP1, MMP13, MNDA, MOBP, MOSPD2, MPP1, MPP4, MSI2, MSS51, MTTP, MUC12, MX1, MXI1, MYH10, MYH2, MYL4, MYL7, MYO18B, MYO3A, MYOCD, MYRF, NALCN, NAP1L4, NAPA, NCAM2, NCMAP, NCOA1, NDEL1, NEFL, NEIL2, NEIL3, NEK3, NFIA, NFIL3, NFIX, NINJ2, NLGN1, NLRP14, NME4, NOD1, NOX1, NOX3, NPC1, NPRL3, NR1H4, NRIP3, NRP1, NUAK1, NUDT10, NUDT4, OAS1, OAS2, OAS3, OASL, OAZ1, OC90, ODC1, OPCML, OPRK1, OPTN, OR6C6, ORMDL3, OSBP2, OSBPL6, OST4, OTC, OTOF, OTUB2, OXTR, P2RY13, PA2G4, PAPOLB, PAPPA, PAPPA2, PARP12, PARP14, PARP9, PARS2, PBX1, PCBP2, PCDH1, PCSK1N, PCYT1B, PDE1A, PDP2, PEX5, PGS1, PHC3, PHOSPHO1, PHOX2B, PIK3R2, PIK3R5, PIM1, PINK1, PIP4K2A, PIP5K1B, PIWIL3, PKIB, PLA2G1B, PLA2G2E, PLA2G7, PLAU, PLCB4, PLEK2, PLEKHH2, PLG, PLOD2, PLSCR1, PLSCR4, PLVAP, PLXNA1, PLXNB1, PML, PNP, POC1B, POLL, POLR1D, PON1, POU1F1, PPARA, PPM1H, PPME1, PPP2R5B, PRAME, PRDM14, PRDX2, PRKAR2B, PROCR, PRODH2, PROK2, PRRT2, PRSS48, PSMD9, PSME4, PSMF1, PTCHD1, PTGFR, PTGS2, PTMS, PTPRF, PTPRM, PTX4, PURG, PXT1, RAB2B, RAB39A, RAB40A, RAD23A, RAD50, RANBP10, RAP1GAP, RARB, RASGRP3, RASSF10, RASSF2, RBM38, RCL1, RCOR1, REG1A, RFPL1, RGMB, RGS10, RGS21, RGS7BP, RGS8, RHAG, RILP, RNASEL, RND1, RNF10, RNF123, RNF130, RNF166, RNF182, RNF187, RORB, RPL41, RPS11, RPS6KA6, RRM1, RSAD2, RTN3, RTN4IP1, RTP4, RUNX1T1, RXFP1, RXRA, SCAPER, SCUBE1, SDCBP, SERPING1, SESN3, SFRP5, SGCD, SHARPIN, SIAH2, SIGLEC1, SIX3, SLC10A6, SLC13A3, SLC14A1, SLC16A2, SLC1A3, SLC1A5, SLC25A12, SLC25A27, SLC25A37, SLC25A39, SLC25A41, SLC25A52, SLC28A1, SLC28A3, SLC2A14, SLC2A4, SLC35B4, SLC35D4, SLC38A5, SLC4A1, SLC6A8, SLC6A9, SLC7A2, SLC9A9, SLFN14, SLITRK2, SLITRK3, SMAD9, SMURF1, SNCA, SNX9, SORL1, SOST, SOX21, SOX9, SP6, SPACA7, SPATA17, SPHKAP, SPOCK1, SPOCK3, SPRR1A, SPSB1, SPSB4, SPTA1, SRGN, SRXN1, SRY, SSC5D, SST, ST6GALNAC4, STARD5, STARD7, STAT1, STEAP4, STK24, STMN2, STOML2, STRADB, STRC, STRIP2, STX3, STYK1, SULT1B1, SULT1C3, SVIL, SYCE1, SYDE1, SYNE3, SYT13, TAC1, TANGO2, TAP1, TARM1, TAS1R2, TBC1D14, TBC1D2B, TBC1D3, TBCEL, TBX5, TDO2, TEAD1, TECTA, TECTB, TESC, TEX261, TFAP2E, TFCP2, TFPI2, TFR2, TGM2, THEM5, THPO, THRSP, TIMP2, TIMP3, TINAG, TJP1, TJP2, TLR1, TLR6, TLR8, TMCC2, TMCC3, TMED6, TMEFF2, TMEM108, TMEM178A, TMEM215, TMEM231, TMEM242, TMEM47, TMEM63B, TMEM86B, TMEM98, TMOD1, TMPRSS11F, TMPRSS4, TMSB4X, TNFRSF21, TNS1, TPGS2, TPM1, TPO, TPPP, TPSG1, TPST1, TRIM10, TRIM31, TRIM45, TRIM5, TRIM55, TRIM58, TRIM6, TRIM63, TRNAU1AP, TROAP, TSPAN5, TSPO2, TTBK1, TUBB2A, TWIST2, UBAP1, UBB, UBE2H, UBE2L6, UBE2O, UBE2V1, UBQLN3, UBXN6, UGT2B10, UGT3A2, UNC13A, UPP2, USP12, USP18, USP2, USP32, USP54, UTP3, VEGFC, VPS39, VTI1B, WBP11, WDR45, WFDC9, WNK1, WNT8B, XAF1, XK, XPC, YBEY, YBX1, YBX3, YIPF2, YIPF6, YPEL4, YY1AP1, ZBED4, ZBP1, ZBTB12, ZBTB26, ZBTB44, ZCCHC2, ZDHHC3, ZER1, ZMAT2, ZNF134, ZNF207, ZNF211, ZNF229, ZNF281, ZNF285, ZNF354C, ZNF407, ZNF460, ZNF488, ZNF491, ZNF503, ZNF534, ZNF556, ZNF652, ZNF70, ZNF704, ZNF705A, ZNF746, ZNF90, ZSWIM3

Column: ALZ-21-e70790-s022.xlsx-SupplementaryTableS8-Unnamed_4
Genes (856): A4GALT, ABAT, ABCB11, ABCB7, ABCC11, ABHD12, ABLIM3, ABRA, ACE2, ACHE, ACKR3, ACTL7A, ACVR1B, ACY1, ADAMTS20, ADARB2, ADCY9, ADIPOR1, ADM, ADRB1, AFAP1, AGBL4, AGO2, AGR2, AGRN, AHCTF1, AHSP, AIDA, AK1, AKAP14, AKAP17A, ALAD, ALAS2, ALDOB, ALPI, ALPK1, AMBN, ANK1, ANK2, ANKLE2, ANKS1A, ANKS4B, ANP32B, ANTXR1, AOC2, AP1S3, AP2A1, AP3B1, APOC3, AQP4, ARNT2, ARSF, ASCC2, ASIC1, ATG14, ATG7, ATP13A4, ATP1B2, ATP6V0C, ATP6V1G3, ATP8A2, AWAT2, AXIN2, BABAM1, BACE1, BAG1, BAG6, BAHD1, BATF2, BCL2L1, BCL2L15, BCL6, BMP2, BMP4, BMX, BNIP3L, BPGM, BPIFB1, BRAF, BRDT, BRINP2, BSG, BTBD18, C1QL2, C1RL, C5AR1, CA1, CA10, CABP7, CACNA1B, CACNA1G, CACNA1S, CACNA2D3, CACNG2, CACNG5, CAPN5, CARM1, CARTPT, CASC3, CASP4, CASP5, CCDC40, CCDC85A, CCL2, CCL8, CCNI, CCT6B, CD209, CD274, CD80, CDC27, CDC34, CDH20, CDH6, CDIPT, CDK19, CDKL1, CDKL3, CDKN2C, CDKN2D, CDON, CDSN, CEACAM5, CEACAM6, CENPI, CEP63, CEP76, CERS5, CETN2, CGN, CGNL1, CHGA, CHMP4C, CHPT1, CHRD, CHST4, CIRSR, CKMT1A, CKMT1B, CLDN12, CLEC12B, CLEC4E, CLGN, CLRN1, CMPK2, CNGA2, CNPPD1, CNTN5, CNTN6, CNTNAP3, CNTNAP3C, COBLL1, COL13A1, COL6A6, COPZ1, COX7B2, CPB1, CPEB4, CRB1, CRISP1, CRMP1, CRYBA1, CSDE1, CSF2, CTSB, CTSE, CXCL12, CXCR2, CYB561D1, CYLC2, CYP17A1, CYP1A1, CYP2B6, CYP2C8, CYP2E1, CYP4A22, CYP4F2, CYP4F3, DAZAP2, DCAF12, DCAF4L2, DCAF6, DCLRE1C, DCUN1D1, DDB1, DDC, DDX60, DECR1, DEFB1, DEFB128, DENND5A, DHX57, DIO2, DLX2, DMTN, DNAJA4, DNAJB2, DNASE2B, DNMT3B, DPM2, DPYD, DRD5, DSG4, DSPP, DST, DTD1, DTX3L, DUSP15, DYNC2H1, E2F1, E2F2, EDEM1, EDIL3, EFNA1, EFNB2, EIF1B, EIF2AK1, EIF2AK2, ELMO2, ELOF1, EMC3, ENC1, ENDOD1, ENTPD5, EPAS1, EPB41, EPB41L2, EPB42, EPOR, EPS8L3, ERCC6, ESX1, EVI2B, F9, FAM107A, FAM20B, FANCD2, FANCE, FASTKD5, FAT4, FAXDC2, FBXL12, FBXL14, FBXO6, FBXO7, FCAR, FCGR1A, FCGR2A, FCRL4, FDFT1, FECH, FEM1A, FERMT1, FERMT2, FEZF2, FFAR2, FGD4, FGF18, FGF23, FGF7, FHL2, FIS1, FKBP1B, FKBP8, FLCN, FLRT2, FMOD, FOXO3, FOXO4, FPR2, FPR3, FRMD4A, FTL, FURIN, FUZ, FZD10, G0S2, GABRA2, GABRR1, GAL, GALNT5, GAS2, GATA1, GBGT1, GBP2, GBP5, GBP6, GCNT3, GCNT4, GDAP1, GDE1, GFAP, GFOD2, GID4, GLRX5, GLUL, GMPR, GNA12, GNAQ, GNAS, GPLD1, GPR149, GPR32, GPX1, GRB10, GREM1, GRID2, GRIN2D, GRINA, GRM7, GSTA1, GSTM2, GUK1, GYPA, GYPC, HAGH, HBB, HBD, HBE1, HBG1, HBG2, HBM, HBQ1, HBZ, HDGF, HELZ2, HEPHL1, HERC5, HERC6, HEY1, HIF3A, HK1, HLA-DPA1, HMHB1, HOMER2, HORMAD2, HOXB5, HOXC10, HPS1, HPSE2, HS3ST2, HSD17B4, HSPA5, HTRA3, HUS1, HYKK, IBA57, ICAM4, IFI27, IFI44, IFI44L, IFI6, IFIH1, IFIT1, IFIT1B, IFIT2, IFIT3, IFITM1, IFNB1, IFNGR2, IFNK, IFNW1, IFRD2, IFT52, IGF2BP2, IL10RB, IL17REL, IL1B, IL1R1, IL20RA, IL31, INO80, ISCU, ISG15, ITLN1, ITSN1, IWS1, JAK1, JAZF1, KANK1, KANK2, KAT2B, KAZN, KCNA2, KCNA4, KCNC3, KCNJ10, KCNJ15, KCNK18, KCNK2, KCNQ3, KDM7A, KEL, KIT, KLC3, KLF1, KLF3, KLK10, KRT1, KRT15, KRT24, KRT6C, KRT71, KRT79, KRTAP4-4, KSR2, LAMB4, LAMP3, LAP3, LARP6, LDB3, LEP, LGALS3, LGMN, LIMK2, LIPC, LIPH, LPAR4, LPCAT1, LRRC17, LRRN1, LRTOMT, LYL1, MAEL, MAML3, MAN2A2, MANSC1, MAOA, MAP2K3, MAP9, MAPK14, MARK3, MAT1A, MBNL3, MCOLN1, MCPH1, MEGF6, MEGF9, MEIG1, MEPE, MESP1, METTL22, MFSD2B, MICAL2, MIMS2, MKNK1, MKRN1, MLLT11, MME, MMP1, MMP13, MNDA, MOBP, MOSPD2, MPP1, MPP4, MSI2, MSS51, MTTP, MUC12, MX1, MXI1, MYH10, MYH2, MYL4, MYL7, MYO18B, MYO3A, MYOCD, MYRF, NALCN, NAP1L4, NAPA, NCAM2, NCMAP, NCOA1, NDEL1, NEFL, NEIL2, NEIL3, NEK3, NFIA, NFIL3, NFIX, NINJ2, NLGN1, NLRP14, NME4, NOD1, NOX1, NOX3, NPC1, NPRL3, NR1H4, NRIP3, NRP1, NUAK1, NUDT10, NUDT4, OAS1, OAS2, OAS3, OASL, OAZ1, OC90, ODC1, OPCML, OPRK1, OPTN, OR6C6, ORMDL3, OSBP2, OSBPL6, OST4, OTC, OTOF, OTUB2, OXTR, P2RY13, PA2G4, PAPOLB, PAPPA, PAPPA2, PARP12, PARP14, PARP9, PARS2, PBX1, PCBP2, PCDH1, PCSK1N, PCYT1B, PDE1A, PDP2, PEX5, PGS1, PHC3, PHOSPHO1, PHOX2B, PIK3R2, PIK3R5, PIM1, PINK1, PIP4K2A, PIP5K1B, PIWIL3, PKIB, PLA2G1B, PLA2G2E, PLA2G7, PLAU, PLCB4, PLEK2, PLEKHH2, PLG, PLOD2, PLSCR1, PLSCR4, PLVAP, PLXNA1, PLXNB1, PML, PNP, POC1B, POLL, POLR1D, PON1, POU1F1, PPARA, PPM1H, PPME1, PPP2R5B, PRAME, PRDM14, PRDX2, PRKAR2B, PROCR, PRODH2, PROK2, PRRT2, PRSS48, PSMD9, PSME4, PSMF1, PTCHD1, PTGFR, PTGS2, PTMS, PTPRF, PTPRM, PTX4, PURG, PXT1, RAB2B, RAB39A, RAB40A, RAD23A, RAD50, RANBP10, RAP1GAP, RARB, RASGRP3, RASSF10, RASSF2, RBM38, RCL1, RCOR1, REG1A, RFPL1, RGMB, RGS10, RGS21, RGS7BP, RGS8, RHAG, RILP, RNASEL, RND1, RNF10, RNF123, RNF130, RNF166, RNF182, RNF187, RORB, RPL41, RPS11, RPS6KA6, RRM1, RSAD2, RTN3, RTN4IP1, RTP4, RUNX1T1, RXFP1, RXRA, SCAPER, SCUBE1, SDCBP, SERPING1, SESN3, SFRP5, SGCD, SHARPIN, SIAH2, SIGLEC1, SIX3, SLC10A6, SLC13A3, SLC14A1, SLC16A2, SLC1A3, SLC1A5, SLC25A12, SLC25A27, SLC25A37, SLC25A39, SLC25A41, SLC25A52, SLC28A1, SLC28A3, SLC2A14, SLC2A4, SLC35B4, SLC35D4, SLC38A5, SLC4A1, SLC6A8, SLC6A9, SLC7A2, SLC9A9, SLFN14, SLITRK2, SLITRK3, SMAD9, SMURF1, SNCA, SNX9, SORL1, SOST, SOX21, SOX9, SP6, SPACA7, SPATA17, SPHKAP, SPOCK1, SPOCK3, SPRR1A, SPSB1, SPSB4, SPTA1, SRGN, SRXN1, SRY, SSC5D, SST, ST6GALNAC4, STARD5, STARD7, STAT1, STEAP4, STK24, STMN2, STOML2, STRADB, STRC, STRIP2, STX3, STYK1, SULT1B1, SULT1C3, SVIL, SYCE1, SYDE1, SYNE3, SYT13, TAC1, TANGO2, TAP1, TARM1, TAS1R2, TBC1D14, TBC1D2B, TBC1D3, TBC1D3L, TBCEL, TBX5, TDO2, TEAD1, TECTA, TECTB, TESC, TEX261, TFAP2E, TFCP2, TFPI2, TFR2, TGM2, THEM5, THPO, THRSP, TIMP2, TIMP3, TINAG, TJP1, TJP2, TLR1, TLR6, TLR8, TMCC2, TMCC3, TMED6, TMEFF2, TMEM108, TMEM178A, TMEM215, TMEM231, TMEM242, TMEM47, TMEM63B, TMEM86B, TMEM98, TMOD1, TMPRSS11F, TMPRSS4, TMSB4X, TNFRSF21, TNS1, TPGS2, TPM1, TPO, TPPP, TPSG1, TPST1, TRIM10, TRIM31, TRIM45, TRIM5, TRIM55, TRIM58, TRIM6, TRIM63, TRNAU1AP, TROAP, TSPAN5, TSPO2, TTBK1, TUBB2A, TWIST2, UBAP1, UBB, UBE2H, UBE2L6, UBE2O, UBE2V1, UBQLN3, UBXN6, UGT2B10, UGT3A2, UNC13A, UPP2, USP12, USP18, USP2, USP32, USP54, UTP3, VEGFC, VPS39, VTI1B, WBP11, WDR45, WFDC9, WNK1, WNT8B, XAF1, XK, XPC, YBEY, YBX1, YBX3, YIPF2, YIPF6, YPEL4, YY1AP1, ZBED4, ZBP1, ZBTB12, ZBTB26, ZBTB44, ZCCHC2, ZDHHC3, ZER1, ZMAT2, ZNF134, ZNF207, ZNF211, ZNF229, ZNF281, ZNF285, ZNF354C, ZNF407, ZNF460, ZNF488, ZNF491, ZNF503, ZNF534, ZNF556, ZNF652, ZNF70, ZNF704, ZNF705A, ZNF746, ZNF90, ZSWIM3
